Paper: PMC6196374
Gene lists read by software from the paper's tables and supplementary files (Rummagene). Names were converted to human gene symbols, whatever the organism studied; row order is not kept.

Column: jpmh-2018-03-e212.nxml--S_N
Caption: TB while less than half would seek modern medicine in case they have TB (**Tab. IV**)  Practices related to zoonotic TB among livestock workers in Ibadan, NigeriaC1C2C3C4C5C6C7C8C9C10C11C12
Genes (8): C12orf57, C2, C3, C4A, C5, C6, C7, C9
